Paper: PMC11195293
Source: Rummagene, which extracts columns of genes from supplementary tables. Genes are given as human symbols even where the study used another organism, and not in the table's order.

Column: media-2.xlsx-S3_77_haploinsufficency_genes-gene_symbol
Genes (77): ADNP AHDC1 ANKRD11 ARID1A ARID1B ARID2 ASH1L ASXL1 ASXL3 AUTS2 BCL11A CHAMP1 CHD2 CHD7 CHD8 CIC CREBBP CTCF CTNNB1 DYRK1A EFTUD2 EHMT1 EP300 FOXG1 FOXP1 GATA2 GATA6 GATAD2B GRIN2B HIVEP2 HNRNPK KANSL1 KAT6A KAT6B KMT2A KMT2C KMT2D MBD5 MED13L MEF2C MYT1L NFIA NFIX NIPBL OTX2 PAFAH1B1 PBX1 PHIP POGZ PURA RAI1 RERE SATB2 SCN1A SCN2A SETBP1 SETD2 SETD5 SHANK3 SLC2A1 SON SOX11 SOX5 SOX9 STXBP1 SYNGAP1 TBL1XR1 TBR1 TCF20 TCF4 TRIP12 WAC ZBTB18 ZEB2 ZIC2 ZMYND11 ZNF462

Column: media-2.xlsx-S5_lof_curation_results-gene_symbol
Genes (69): ADNP AHDC1 ANKRD11 ARID1A ARID1B ARID2 ASH1L ASXL1 ASXL3 AUTS2 BCL11A CHAMP1 CHD2 CHD7 CHD8 CIC CREBBP CTCF CTNNB1 DYRK1A EHMT1 EP300 FOXP1 GATA6 GATAD2B GRIN2B HIVEP2 HNRNPK KANSL1 KAT6A KAT6B KMT2A KMT2C KMT2D MBD5 MED13L MEF2C MYT1L NFIA NFIX NIPBL OTX2 PBX1 PHIP POGZ RAI1 RERE SCN1A SCN2A SETBP1 SETD2 SETD5 SHANK3 SLC2A1 SON SOX5 SOX9 STXBP1 SYNGAP1 TBL1XR1 TBR1 TCF20 TCF4 TRIP12 WAC ZEB2 ZIC2 ZMYND11 ZNF462

Column: media-2.xlsx-S7_sqtl-gene; media-2.xlsx-S7_sqtl-group
Genes (6): ARID1A CTNNB1 MEF2C NFIX RERE ZEB2

Column: media-2.xlsx-S9_local_pLoF_rescue-gene_symbol
Genes (57): ABCB4 ABCC6 AIRE ALPL BEST1 BRCA2 CAPN3 CBL CLCN1 CLCN2 CLCN7 COL4A4 COL6A2 COL7A1 CPT2 CRB1 CYP11B1 DEAF1 DNMT3A FREM1 GJB2 GP1BA GUCY2D IFIH1 INS KCNH2 LDLR MAP2K2 MARS1 MC4R MLH1 MSH6 MTSS2 MYO7A NPR2 PDE6B PIEZO1 RDH12 RLBP1 RP1 RP1L1 RYR1 SAMD9 SCN4A SLC3A1 SPG7 SPTA1 SYNE1 TECTA TGFB1 TMC1 TTN TTR UMOD VWF WFS1 WNT10A
